Paper: PMC4320046
Gene lists read by software from the paper's tables and supplementary files (Rummagene). Names were converted to human gene symbols, whatever the organism studied; row order is not kept.

Column: NIHMS550190-supplement-Supplementary_Tables.xlsx-Suppl_Table_7-Target
Caption: data from 12 cancer types from TCGA4,5,9–13 with 3,299 tumor samples (Table 1 and **Supplementary Table 1**)
Genes (7): AURKA, MTOR, AKT1, PIK3CA, CDK2, EGFR, BRD4
